Paper: PMC9170756
Gene lists read by software from the paper's tables and supplementary files (Rummagene). Names were converted to human gene symbols, whatever the organism studied; row order is not kept.

Column: mmc4.xls-Pattern_3-Unnamed_1
Caption: Supplementary Table S1
Genes (15): APOB, L1CAM, JAK3, GALT, C4BPA, SERPINA3, TNIP1, MYO19, MLH1, TSPAN9, TRIM15, FGA, PSD3, TMEM186, LDAH

Column: mmc4.xls-Pattern_5-Unnamed_1
Caption: Supplementary Table S1
Genes (139): RNF128, ITM2C, MTERF4, KIDINS220, TRPC5, ARHGEF11, TMEM59, BAMBI, RNF149, SCARB2, SLC19A1, DDX28, PLIN2, GTPBP2, OR4K3, CFI, TAX1BP1, TDRKH, THBS1, C4B_2, TTYH3, CD63, H1-0, CLPP, FTH1, SLC6A6, SPRY4, EGFR, WDR45B, SRARP, UBC, VPS13D, PAXIP1, A2M, MTG2, PI4K2A, JAK1, KRT17, TSPAN6, SQSTM1, LGR4, PARP4, SLC4A2, PLPP1, IFNGR1, TMEM106B, ZCCHC2, ZNF512, SLC38A2, MISP, SERINC3, LRRC8A, NDRG4, PRC1, TIMP1, MLYCD, SDCBP, SLC44A1, TNFRSF21, CD151, NKD1, DDX10, CAPN2, PNPLA2, NCOA4, IFITM3, LRP10, TMEM9, GABARAPL2, FGFR3, SLC25A19, LAPTM4A, LSR, OSTM1, TGFBR2, EPHA2, HERC2, ADGRG6, CIB1, CHRM1, CLDN4, UBR1, RAB27A, BRI3, APOA1, GLMP, SLC7A11, GNAI1, MAP1LC3B, APOA2, SLC38A12, MVP, F2RL1, MYRF, ORM1, CYP4F11, MFAP3L, ATP6V0C, SLC39A4, SLC25A30, NRP2, MED12, PLCD3, SLC4A11, RHOB, ITM2B, CRIM1, GDF15, FGFR1, TEX2, TMEM37, H3-3B, SAR1B, H1-5, SLC35A3, SLC20A1, SYNE1, ABCC2, APOA5, TNFRSF19, CTSL, EVA1A, HMCN1, LRRC8E, TRUB2, SERPIND1, ADGRG1, DCBLD2, FAM241B, VSIG2, SLC15A4, RELT, TNFRSF10B, TMC6, UQCRHL, FTSJ1, H4C1, H1-2, LAMTOR4

Column: mmc4.xls-Pattern_6-Unnamed_1
Caption: Supplementary Table S1
Genes (8): PANX1, ULK1, CPN2, IGFBP1, C5, PCYT1A, JUN, ESAM

Column: mmc4.xls-Pattern_7-Unnamed_1
Caption: Supplementary Table S1
Genes (17): GGA3, TFAP4, FHIT, ACSM2B, TFPI, FABP1, WNK2, APOBEC3C, SMAP2, NPM2, PPP4R2, MTTP, CLN5, UHRF1, PTER, FANCI, SPAG7

Column: mmc4.xls-Pattern_8-Unnamed_1
Caption: Supplementary Table S1
Genes (8): SPC24, UBE2C, RBIS, PHKA2, ANKRD40, HMOX1, TCEA3, NUDCD3

Column: mmc6.xlsx-all_differential_proteins-Table_S3_The_JUN-targeted_responders_to_FFA_treatments
Caption: Supplementary Table S3
Genes (173): COX18, HINT2, AGTRAP, ZNF512B, COQ7, MBIP, PTCD3, ACVR1, COTL1, SLC7A11, NARS2, CHCHD5, SLC7A6, CNN3, STAT6, PFAS, GRSF1, ANKRD40, SDR39U1, OGFOD1, ARSB, RAB30, ID1, GLUD1, DNTTIP1, STEEP1, CMTR1, PNPLA2, LUC7L2, CHD2, TGFBR2, SNX5, ARG2, YME1L1, HNMT, MRPS30, OCIAD1, IRF2BPL, IFRD1, PNPLA4, MIMS1, ERLIN2, LTN1, EMC8, FAM177A1, GBE1, TMEM259, MRPS15, MYADM, WARS2, MAFF, CCDC47, ZNF512, LGR5, AAK1, SUPV3L1, RRAS, PTRH1, FRA10AC1, MYDGF, TP53RK, CHAF1A, DDX10, NAT10, MTTP, THADA, MRPL55, SLC33A1, TIMM44, OSGEPL1, ZNHIT2, MRPL4, VTN, DCUN1D5, MED29, CHEK2, XPNPEP3, LRRC8A, PCNP, LUZP1, ATG7, CDK12, PLEKHB2, CRLS1, CYCS, COQ10B, RCL1, MMGT1, METTL1, ABITRAM, GBA1, ENSA, NELFA, MGME1, METAP1D, IGSF8, TNFRSF19, ZNF593, ZBTB10, GLA, PGS1, ALDH1B1, PUM3, PLCD3, PPIL3, ANKRD17, SAA4, HSCB, NSUN4, UBE2H, PPA1, MTRF1L, ZNF362, UBE2B, DPH3, SCYL2, ETFDH, WDR4, ACOX3, GLO1, COX4I1, PCGF5, APOB, OPA3, DDX3Y, SPTLC3, PRRC2A, MICALL1, CDIPT, ELOVL5, LAPTM4B, MRPL1, DPCD, SEC23B, RPN2, MRPS31, DDX28, LYRM1, ACSL1, NEU1, C12orf57, RALB, CLPB, CCL20, MTRF1, FAM107B, PPP1R2, ZFAND2B, ZNF217, TIPRL, NINJ1, NGDN, ZBTB21, JUN, RTN4, DAAM1, EPHA2, CTH, MIDEAS, PLD3, HINT3, MRPL15, CLU, SMIM20, LMF2, PYCR1, SLC3A2, RFC1, ACSL5, IBA57, GHITM, HPD, GMDS

Column: mmc6.xlsx-P6-Table_S3_The_JUN-targeted_responders_to_FFA_treatments
Caption: Supplementary Table S3
Genes (65): MTRF1, XPNPEP3, PLCD3, OCIAD1, COX4I1, MRPS15, CYCS, PTRH1, YME1L1, METAP1D, SAA4, MRPL4, PNPLA4, GBA1, LMF2, SUPV3L1, CCL20, JUN, MRPL15, LRRC8A, CLU, OSGEPL1, MRPL1, ELOVL5, LAPTM4B, PGS1, IBA57, ZNF512, NAT10, CCDC47, VTN, ETFDH, CRLS1, ZBTB10, GLUD1, ALDH1B1, HINT2, COQ7, OPA3, WARS2, TIMM44, MTRF1L, MRPS31, MIMS1, MGME1, MRPS30, NARS2, SDR39U1, PYCR1, ARG2, LYRM1, GRSF1, PUM3, EMC8, SLC3A2, HSCB, PLD3, EPHA2, MYADM, PTCD3, APOB, MMGT1, MRPL55, DDX28, NSUN4

Column: mmc6.xlsx-P8-Table_S3_The_JUN-targeted_responders_to_FFA_treatments
Caption: Supplementary Table S3
Genes (25): UBE2B, PPA1, HNMT, GBE1, PPP1R2, METTL1, TIPRL, DNTTIP1, STAT6, ANKRD40, DPCD, CTH, AAK1, FRA10AC1, ZNHIT2, DCUN1D5, ENSA, DPH3, OGFOD1, SCYL2, NELFA, IRF2BPL, LUC7L2, ID1, ATG7

Column: mmc5.xlsx-Pattern_4-Unnamed_1
Caption: Supplementary Table S2
Genes (6): ABHD4, HP, RAB30, SLC27A1, TTN, SLC7A11
